Paper: PMC4879265
Source: Rummagene, which extracts columns of genes from supplementary tables. Genes are given as human symbols even where the study used another organism, and not in the table's order.

Column: MI2016-6985903.nxml--1
Caption: expression in children with DS (LTA4H, BDKRB1, ADRB2, CD40LG, ITGAM, TNFRSF1B, ITGB1, and TBXAS1) (**Table 2**)  Significantly different gene expression between children with and without DSBDKRB1LTA4HITGAMADRB2CD40LGITGB1TNFRSF1BTBXAS1PLCB4ICAM1HTR3AALOX12PLA2G5PDE4CPLCD1PLA2G2DADRB1CACNA1DCASP1VCAM1
Genes (7): IL13, KLK3, LTB4R, NFKB1, PLA2G4C, PLCD1, PTGIS

Column: MI2016-6985903.nxml--2
Genes (8): BDKRB1, GAPDH, IL33R, ITGAL, MAPK14, NOS2, PLCG1, PTGS1

Column: MI2016-6985903.nxml--3
Genes (8): BDKRB2, HPRT1, HTR3B, ITGAM, NR3C1, PDE4A, PLCG2, PTGS2

Column: MI2016-6985903.nxml--4
Genes (8): CACNA1C, GUSB, HPGD, ITGB1, MAPK1, PDE4B, TBXA2R, TNFSF13B

Column: MI2016-6985903.nxml--5
Genes (8): A2M, CACNA1D, CYSLTR1, HRH1, ITGB2, MAPK3, PDE4C, TBXAS1

Column: MI2016-6985903.nxml--6
Genes (8): ADRB1, CACNA2D1, HRH2, HRH3, KLK1, MAPK8, PDE4D, TNF

Column: MI2016-6985903.nxml--7
Genes (8): ADRB2, CACNB2, HTR3A, KLK2, PLA2G1B, PLA2G2D, PTAFR, TNFRSF1A

Column: MI2016-6985903.nxml--8
Genes (8): ALOX12, CACNB4, ICAM1, IL1RAPL2, KLKB1, PLA2G2A, PTGDR, TNFRSF1B

Column: MI2016-6985903.nxml--9
Genes (8): ALOX5, CASP1, IL1R1, KLK14, KNG1, PLA2G5, PTGER2, VCAM1

Column: MI2016-6985903.nxml--10
Genes (8): ANXA1, CD40, IL1R2, IL2RA, LTA4H, PLCB2, PLCE1, PTGER3

Column: MI2016-6985903.nxml--11
Genes (8): ANXA3, CD40LG, IL2RB, KLK15, LTC4S, PLA2G7, PLCB3, PTGFR

Column: MI2016-6985903.nxml--12
Genes (8): ANXA5, CES1, IL2RG, LTB4R2, MC2R, PLA2G10, PLCB4, PTGIR
